Paper: PMC3741298
Gene lists read by software from the paper's tables and supplementary files (Rummagene). Names were converted to human gene symbols, whatever the organism studied; row order is not kept.

Column: pone.0067057.pdf-0-Unnamed_0
Genes (19): CFDP1, PDE5A, MAP3K2, NR1D2, CLC, SLC6A6, MAF, BCL2L15, SLC25A36, ANKRD36B, ZNF750, ATP2C2, CDH26, H2BC5, RORA, GK5, OSTC, RPL14, HDC

Column: pone.0067057.s003.xlsx-Table-Table_S2_Manually_curated_gene_sets_used_for_GSEA
Caption: IFNγ reported by Giovannini-Chami et al. [8]. The manually curated genes are listed in **Table S2**  Manually curated gene sets used for GSEA. (XLSX)  Click here for additional data file
Genes (23): DPP4, SLC9B2, SERPINB4, CD200R1, CLC, ANO1, CDH26, GCNT4, TFF3, CST2, GCNT3, POSTN, HGD, CST1, SERPINB2, FETUB, CA2, NTRK2, CPA3, SH2D1B, CD274, NTS, ITLN1

Column: pone.0067057.s003.xlsx-Table-Unnamed_1
Caption: IFNγ reported by Giovannini-Chami et al. [8]. The manually curated genes are listed in **Table S2**  Manually curated gene sets used for GSEA. (XLSX)  Click here for additional data file
Genes (39): SLC6A14, SELP, CD44, FETUB, CD36, CISH, NOS2, SPINK5, CD274, USP54, SERPINB4, BCL2L15, HAS2, SERPINB2, DPP4, CDH26, ANO1, LOXL4, GCNT4, TRPM6, FBP1, SLC26A4, SERPINB10, KCNS3, GALNT4, SLCO1B3, CCL26, BBOX1, ATP13A5, TLR4, SHC4, TMEM71, POSTN, CST1, SH2D1B, PCSK6, DUOX2, CH25H, NABP1

Column: pone.0067057.s003.xlsx-Table-Unnamed_2
Caption: IFNγ reported by Giovannini-Chami et al. [8]. The manually curated genes are listed in **Table S2**  Manually curated gene sets used for GSEA. (XLSX)  Click here for additional data file
Genes (176): IFIT2, IFIT5, OAS3, MLKL, TNFSF13B, TRANK1, EIF2AK2, MCUB, CD274, CD68, ATP10A, SLC25A28, USP18, STAT1, CASP1, APOL6, GALM, PARP9, IFI44, APOBEC3G, IFITM1, ABCD1, JAK2, HELZ2, PSMB9, SECTM1, EPSTI1, IFIT3, RABGAP1L, PLAC8, NUPR1, RNF213, ZFYVE26, CD38, GBP1, ZBP1, IRF9, OGFR, RTP4, SAMD9, KCNE4, PARP10, STAT2, PHF11, LGALS9, PARP12, CMTR1, APOL1, OAS1, GCA, MYD88, TNFSF10, SERPING1, RBM11, TAP1, UBA7, IFIH1, NUB1, MX1, TRIM14, BRIP1, PLSCR4, DHX58, ISG20, SYNPO2, IDO1, INKA1, SP100, TLR2, HDX, ANKFY1, KRT24, RNF19B, PLSCR1, CNP, DTX3L, SP110, MASTL, PRKD2, IFIT1, DUOXA2, GNB4, STARD5, IRF1, SLFN5, SAMHD1, TMEM140, AIM2, BTN3A1, RBM43, TMEM62, TRIM5, PPM1K, APOL2, GMPR, RIGI, SIDT1, APOL3, MOV10, SLC15A3, PLEKHH1, XRN1, TENT5A, TRIM38, LAP3, GBP3, CX3CL1, CXCL10, PML, CCNA1, MUC13, FRMD3, NMI, OASL, TRIM25, TAP2, UBE2L6, SOCS1, BATF2, IFI27, ERAP2, TRIM22, PLEKHA4, RUBCN, SAMD9L, NT5C3A, PDCD1LG2, RASGRP3, NT5E, ZNFX1, BLZF1, EHD4, TDRD7, ETV7, CLEC7A, ZC3HAV1, IFI35, DUOX2, GSDMB, ACE2, PLAAT2, ISG15, MX2, PI4K2B, IFI44L, HERC6, PGAP1, OAS2, BTN3A3, MUC15, GIMAP2, APOBEC3F, TOR1B, LAMP3, IFI6, PARP14, ADAR, GBP4, BCL2L14, TRIM21, IRF7, FYB1, RNF114, APOL4, CXCL11, TLR3, XAF1, ST8SIA4, KCTD14, NLRC5, HERC5, ZNF618, STARD4, BST2, RSAD2, PNPT1

Column: pone.0067057.s003.xlsx-Table-Unnamed_3
Caption: IFNγ reported by Giovannini-Chami et al. [8]. The manually curated genes are listed in **Table S2**  Manually curated gene sets used for GSEA. (XLSX)  Click here for additional data file
Genes (57): IFI44, IFIH1, RTP4, USP18, OAS1, SAMD9, DUOX2, TRANK1, PARP12, PPM1K, IFI44L, RNF213, TRIM21, SAMHD1, IFITM1, IFIT3, SAMD9L, TRIM22, RSAD2, MX1, HERC5, GBP4, OASL, PNPT1, IFI27, DTX3L, PLSCR1, STAT1, TRIM25, ISG15, HELZ2, XAF1, IFIT1, TMEM140, ZC3HAV1, DHX58, MX2, EPSTI1, TDRD7, ZNFX1, DUOXA2, EIF2AK2, OAS3, IRF9, IFI6, TRIM5, IFIT2, RIGI, STAT2, GMPR, HERC6, CXCL10, OAS2, SP110, IFI35, PARP9, PARP14

Column: pone.0067057.s003.xlsx-Table-Unnamed_4
Caption: IFNγ reported by Giovannini-Chami et al. [8]. The manually curated genes are listed in **Table S2**  Manually curated gene sets used for GSEA. (XLSX)  Click here for additional data file
Genes (167): ZNF114, CD274, TRIM25, IFI35, NOS2, FRMD3, SAMD9L, IFIH1, STAT2, APOL2, CPM, CASP10, RNF213, CASP7, NLRC5, BATF2, IFI44L, TRIM21, CALCRL, APOL1, MRAS, TRAFD1, SLC15A3, INKA1, RSAD2, IFIT5, RIGI, HERC5, PMAIP1, SOCS1, IRF1, SP100, TNFSF10, TGM2, XAF1, APOL4, SPTLC3, OAS3, BTN3A2, STARD5, SERPING1, PSMB10, NUB1, GIMAP2, TMEM140, ICAM1, STAT1, DTX3L, APOL6, PARP9, SNTB2, SLC2A12, NMI, BTN3A3, DHX58, C4A, HCAR3, C4B, WARS1, SOCS3, SLFN11, DOC2B, PLCH1, EPSTI1, GRAMD2B, RFX5, CXCL11, MLKL, UBE2L6, APOBEC3G, VSNL1, EDNRA, ERAP2, IFI30, OASL, ZC3HAV1, SULF1, ST8SIA4, MCUB, PARP12, TRIB2, IDO1, HLA-DMB, XRN1, TRIM22, HERC6, CRISPLD1, KLHDC7B, RNF19B, TIFA, KCTD14, FBXO6, HAPLN3, ATP10A, C1R, SP110, SFMBT2, OAS2, CIITA, PDCD1LG2, MSRB1, CASP1, CCL2, UBD, ETV7, ASPHD2, TAP1, TRANK1, AIM2, CCDC68, IL31RA, TMPRSS3, DUOX2, GBP4, KDR, FAM20A, IL7, RTP4, GCH1, GBP1, PLSCR4, SAMHD1, PLSCR1, MUC13, LYPD5, CASP8, PML, IRF9, IRF8, IFI6, IL32, SECTM1, JAK2, CXCL9, ISG15, OAS1, GBP3, LAP3, ZNFX1, APOL3, PSMB8, IL15RA, DUOXA2, BCL2L14, CSF1, GBP6, RHBDF2, IFITM1, PSMB9, PARP14, RIPK2, STXBP1, IFIT2, BTN3A1, TAP2, HELZ2, RASGRP3, SCN9A, GBP7, IFIT3, RALA, IFI44, PRDM1, MX2, CXCL10, IFIT1, MX1
